Gene lists read by software from the paper's tables and supplementary files (Rummagene). Names were converted to human gene symbols, whatever the organism studied; row order is not kept.

Genes (8): C12orf57, C2, C3, C4A, C5, C6, C7, C9
Column: nihpp-2024.05.31.24308275v1.nxml-Table_1-Cluster

Paper: PMC11160894
